Paper: PMC8277916
Source: Rummagene, which extracts columns of genes from supplementary tables. Genes are given as human symbols even where the study used another organism, and not in the table's order.

Column: Table2.XLSX-h_list_of_target_genes-Target_genes-Phase_3
Caption: Click here for additional data file
Genes (37): DRD2 CACNA1C ADRA1A GABRA2 PTGS2 GABRA1 SLC6A4 FGFR3 PPARD AGTR1 APP SLC6A3 PTGS1 ACHE HTR3A GABRA3 PPARG ADRA1D ALB ADRA2A HTR1A ADRA1B CNR2 CYP2B6 CACNB1 GSK3B CNR1 BACE1 SRC SIGMAR1 TMEM97 MAPT CACNA1B SV2A SLC6A2 HMGCR CACNA2D3

Column: Table2.XLSX-h_list_of_target_genes-Target_genes-Phase_2
Caption: Click here for additional data file
Genes (77): PDE5A APP INS HDAC9 IL6 HSD11B1 SLC15A2 SLC5A2 CHRM1 CD4 TKT CHRNA3 TNF ACE MAPT CSF2RB PDE4D ACHE PTGS1 HDAC4 ADRA1B CHRNA5 CHRNA9 CASP3 AGTR1 CHRNB4 TMEM97 PRKX CHRNA10 TERT SCN5A HCRTR2 AGTR2 HDAC3 TF ABL1 CYSLTR2 TAC4 CHRNB2 SLC6A4 SLC15A1 GNRHR MAOB HTR6 HTR3A CHRNB3 ADRB2 HDAC5 PARP1 NGFR PDE3A CYSLTR1 CNR2 SCN11A HTR2A SLC6A9 IL5 CSF2RA MAPK14 PTGS2 CHRNA2 SV2A HDAC8 CHRNA4 GLP1R PRKCQ CRP ADRA1A CNR1 FLNA BACE1 CHRNA7 NGF PRSS8 CHRNA6 HCRTR1 SIGMAR1

Column: Table2.XLSX-h_list_of_target_genes-Target_genes-Phase_1
Caption: Click here for additional data file
Genes (20): MAPT PTGS2 TREM2 HDAC3 PTGS1 RIPK1 HDAC6 SLC6A2 GABRG3 HGF BCHE HDAC1 HDAC2 APP CD33 INS SLC6A4 TMEM97 F2 AGTR1

Column: Table2.XLSX-i_Overlap_Pipeline-List_of_gene_overlaps_between_four_gene_lists_and_target_genes_of_AD_pipeline_drug_target_genes
Caption: Click here for additional data file
Genes (5): TREM2 CD33 CHRNA2 PRSS8 ACE
